Gene lists read by software from the paper's tables and supplementary files (Rummagene). Names were converted to human gene symbols, whatever the organism studied; row order is not kept.

Genes (6): TRPA1, TRPM2, TRPM5, TRPM8, TRPV1, TRPV4
Column: v1.xml-Table_1-Unnamed_0

Paper: PMC8772519
